Paper: PMC12082382
Gene lists read by software from the paper's tables and supplementary files (Rummagene). Names were converted to human gene symbols, whatever the organism studied; row order is not kept.

Column: EJI-55-e202451644-s003.pdf-2-Antibody
Genes (12): CD69, IL2RB, CD4, CD8A, KLRB1, CCR6, CD27, CXCR3, IL7R, CCR5, CCR7, EOMES
